Source: Rummagene, which extracts columns of genes from supplementary tables. Genes are given as human symbols even where the study used another organism, and not in the table's order.

Genes (322): ABL1, AKT1, AKT2, AKT3, ALK, ARAF, ATM, ATR, AURKA, AURKB, AURKC, AVP, AXL, BCKDK, BCR, BMPR1A, BRAF, BTK, BUB1, CAMK1, CAMK2A, CAMK2B, CAMK2D, CAMK2G, CAMK4, CAMKK1, CAMKK2, CCL2, CCND1, CDC42BPB, CDC7, CDK1, CDK10, CDK11B, CDK12, CDK13, CDK14, CDK16, CDK17, CDK18, CDK19, CDK2, CDK20, CDK3, CDK4, CDK5, CDK5R1, CDK6, CDK7, CDK8, CDK9, CDKL5, CDKN1A, CHEK1, CHEK2, CHUK, CILK1, CLK1, CLK2, CLK3, CSK, CSNK1A1, CSNK1D, CSNK1E, CSNK1G1, CSNK1G2, CSNK1G3, CSNK2A1, CSNK2A2, CSNK2B, DAPK1, DAPK2, DAPK3, DCLK1, DMPK, DYRK1A, DYRK1B, DYRK2, DYRK3, DYRK4, EEF2K, EGFR, EIF2AK2, EIF2AK3, EPHA2, EPHA3, EPHB1, ERBB2, ERBB4, ERN1, FER, FGFR3, FGR, FLT1, FLT3, FLT4, FYN, GRK1, GRK2, GRK6, GSK3A, GSK3B, GUCY2C, HCK, HIPK1, HIPK2, HIPK3, HIPK4, IGF1R, IKBKB, IKBKE, ILK, INSR, IRAK1, IRAK3, IRAK4, JAK1, JAK2, JAK3, KDR, KSR1, LATS1, LATS2, LCK, LIMK1, LIMK2, LMTK2, LMTK3, LRRK1, LRRK2, LYN, MAK, MAP2K1, MAP2K2, MAP2K3, MAP2K6, MAP2K7, MAP3K1, MAP3K11, MAP3K14, MAP3K21, MAP3K3, MAP3K5, MAP3K7, MAP3K8, MAP4K3, MAP4K4, MAP4K5, MAPK1, MAPK10, MAPK11, MAPK12, MAPK13, MAPK14, MAPK15, MAPK3, MAPK4, MAPK6, MAPK7, MAPK8, MAPK9, MAPKAPK2, MAPKAPK3, MAPKAPK5, MARK1, MARK2, MARK3, MARK4, MASTL, MELK, MERTK, MET, MKNK1, MKNK2, MOS, MTOR, MYLK, MYLK2, MYLK3, MYO3A, NEK3, NEK6, NEK9, NLK, NME1, NRBP2, NRK, NUAK1, NUAK2, PAK1, PAK2, PAK4, PAK5, PAK6, PASK, PBK, PDGFRA, PDGFRB, PDIK1L, PDK1, PDK2, PDK3, PDK4, PDPK1, PFKFB4, PGK1, PIK3C3, PIK3CA, PIK3CB, PIM1, PIM2, PIM3, PINK1, PKM, PKMYT1, PKN1, PKN2, PKN3, PLK1, PLK3, PLK4, PPM1D, PRKAA1, PRKAA2, PRKAB1, PRKAB2, PRKACA, PRKACB, PRKACG, PRKAG1, PRKAG2, PRKAG3, PRKCA, PRKCB, PRKCD, PRKCE, PRKCG, PRKCH, PRKCI, PRKCQ, PRKCZ, PRKD1, PRKD2, PRKD3, PRKDC, PRKG1, PRKG2, PRKX, PTK2, PTK2B, PTK6, PTK7, RAF1, RET, RIPK1, RIPK2, RIPK3, ROCK1, ROCK2, ROS1, RPS6KA1, RPS6KA2, RPS6KA3, RPS6KA4, RPS6KA5, RPS6KA6, RPS6KB1, RPS6KB2, RSKR, SCYL2, SGK1, SGK2, SGK3, SIK1, SIK2, SLK, SMG1, SNRK, SRC, SRPK1, SRPK2, STK10, STK11, STK16, STK17A, STK17B, STK24, STK25, STK26, STK3, STK38, STK4, SYK, TAOK1, TAOK2, TBK1, TEC, TESK1, TESK2, TLK1, TLK2, TNIK, TNNI3K, TRIM28, TRPM7, TTBK1, TTK, TYK2, UHMK1, ULK1, ULK2, ULK3, VRK1, VRK2, VRK3, WEE1, WEE2, WNK1, WNK2, WNK4, YES1, ZAP70
Column: 41586_2024_7873_MOESM3_ESM.xlsx-Supplementary_Table_9-Unnamed_1

Paper: PMC11424477
